Paper: PMC3862776
Source: Rummagene, which extracts columns of genes from supplementary tables. Genes are given as human symbols even where the study used another organism, and not in the table's order.

Column: pone.0084094.s002.docx-0-Gene_of_interest
Caption: designed for each target gene according to sequences taken from GenBank or the literature (**Table S1**)  Primer sequences. (DOCX)  Click here for additional data file
Genes (6): CRH, BCAT1, BCKDK, PMCH, BCAT2, POMC
